Paper: PMC11465130
Source: Rummagene, which extracts columns of genes from supplementary tables. Genes are given as human symbols even where the study used another organism, and not in the table's order.

Column: mmc1.pdf-0-Cluster1_Gene
Genes (39): TTYH3 TMEM50A IRF7 DNALI1 IRX5 NADK LIMK1 TRIB2 UNC93B1 RAD51AP1 SELENON IFITM3 BCL7B CD9 NECAP2 TSPAN4 PSMG3 GRB10 FGFRL1 INHBB UNG PLAU PCOLCE RFC2 MRPS15 CDCA4 SBNO2 TMEM176B RRM2 WTIP NXT1 LRRC61 MMP2 VWA1 RHBDF1 WARS1 POLR2L GINS2 ISG15

Column: mmc1.pdf-0-Cluster2_Gene
Genes (33): RHBDF1 SDF4 FGFRL1 PGAP6 PARP12 GINS2 LIMK1 WARS1 TSPAN4 TNFRSF12A PUSL1 MRPL36 FOXD1 CD151 IRX5 EEF1AKMT1 WTIP MDK EN2 LRRC61 CHAF1A CITED4 POLR2L LFNG TMEM176A CDCA4 NOTCH3 MICALL2 PPIH IFITM3 NXT1 TMEM176B PPCS

Column: mmc3.csv--Unnamed_2
Genes (83): C5 CCL5 ALCAM IL7 ANXA1 IL10 EFNA2 C3 TGFB2 COL6A1 IL1B CCL3 CD99 HLA-C IL34 CD80 LAMC1 FN1 CADM1 PTN VEGFB TGFB1 EFNB2 IL1A PDGFC AGT EFNA5 JAM3 BTLA BMP7 EFNA4 CDH1 EFNB3 IGF1 HLA-A NPPC INHBA TNC LAMA4 FGF8 RARRES2 IGF2 TGFB3 COL9A3 BMP4 ITGB2 NCAM1 MIF CD86 LAMB2 IL4 LTA GAS6 IL6 COL4A1 COL4A2 BMP2 TNFSF13B POSTN FGF2 IL13 CNTN2 CCL4 CD22 THY1 MSTN TNFSF10 HLA-DRA JAM2 L1CAM CD6 TNFSF14 IFNG THBS1 CSF1 CD40LG PRL PGF VEGFA IL15 MDK GP1BA DLL3

Column: mmc3.csv--Unnamed_3
Genes (48): IL4R PILRA FPR1 EPHA2 C3AR1 FGFR2 PRLR PDGFRA IGF2R EPHB2 CMKLR1 CADM1 AGTR1 CD6 NOTCH3 CSF1R CCR5 TNFRSF13C CCR1 TNFRSF1A FLT1 LTBR EPHA7 ICAM1 L1CAM CD4 TNFRSF10A MERTK C5AR1 CCR3 IL13RA1 CD40 CD8A EPHA5 CD44 IL1R2 CNTN2 NPR2 TNFRSF1B CD47 PTPRC ALCAM TNFRSF17 CTLA4 IGF1R TNFRSF14 LRP1 NUCLEOLIN

Column: mmc3.csv--Unnamed_8
Genes (35): CRYGC IL2 ALCAM THBS1 IL4 BTLA MIF CD86 IL1A IL6 GP1BA MSTN CD80 F11R TNFSF14 THY1 NPR2 CDH1 TNFSF13B FN1 PRL LTA L1CAM IGF1 CD99 IL10 VEGFA CD6 NCAM1 AGT CD40 CD22 TNFSF10 PTN ITGB2

Column: mmc4.csv--Table_S4_The_relative_levels_of_transcription_factors_specifically_activated_in_the_eight_samples_related_to_Figure_3
Genes (158): BRF2 NFE2L1 IRF8 ESRRA HOXC10 UBTF GTF2F1 MAZ PRDM1 SREBF1 ZNF143 WT1 LHX3 MEIS2 FOSL1 SHOX2 GABPA STAT2 ATF5 RUNX3 NFIC BCL3 FOXD3 ZFX FOXK2 TLX2 KAT2A TRIM28 DMRTA2 NR2F6 NHLH1 ZBTB17 MZF1 PPARD HOXB7 TBX4 HOXA3 SMAD5 HOXA11 POU2F1 ZNF341 HLF HOXD10 ELK1 SREBF2 BHLHE40 SMARCB1 EGR2 LYL1 EGR4 TEAD2 ASCL1 TEAD4 SOX8 NFYA FOSL2 FOXA3 GBX2 NR1D2 E2F3 NRL TLX3 NEUROD1 HOXC8 HOXB3 HOXC9 FOS EMX2 IRF9 SMARCA4 ZNF607 ZNF620 TFAP2C ALX4 TFAP2A MITF FLI1 PATZ1 SOX4 NHLH2 TCF7L2 SOX10 TCF12 PKNOX2 MECOM THRB ETV7 TAL1 HOXA9 DBP MYBL1 GSX1 ETS1 CUX2 MGA EPAS1 ATF4 IRF3 DLX6 HOXA10 SP1 IRF7 POLR3G ZC3H11A ZSCAN20 MAF HOXD8 MYC HOXB2 REL HOXD3 RFX4 MYLK POU2F3 ZIC4 ANXA1 FOXP2 MAX RB1 HSF1 TBPL1 PITX1 FOSB CEBPD NR3C2 E2F6 CEBPG MNX1 DLX1 SETBP1 MEIS1 HOXC6 USF2 RXRB TCF3 CHURC1 HOXD11 ZNF84 SRF CNOT3 POU3F3 SOX11 ARID3A NPDC1 ETV2 CREB5 PPARG KLF16 HOXA13 GSC POLR2A ZNF554 FOXO1 HDAC2 FOXG1 TFDP1 NR1I3 HMX1

Column: mmc5.csv--Unnamed_3
Genes (1883): CAMLG AGTRAP CREB5 POU2F1 TGFB2 TBCA BPNT2 ENHO LRRC17 MSI2 SETD5 HSPA5 ROBO2 NDRG1 EIF1 PLP2 FCGRT C1QB SELENOK DDX50 PRKDC GON4L C3orf70 COX7A2 JAK1 CCDC14 CA2 PDCD6IP HOXA10 TMEM181 PEG10 LRRC4B INTS6 ODF2L OLIG1 TCF12 TAF1D OXR1 SRD5A3 ZNF708 TFPT SETD2 SGCE DPM1 FNBP1L RBPJ TIMP2 LSM10 YTHDF1 SDHA TMEM51 PLSCR1 DUT KCNJ10 SEMA6A PPA2 POLR2J AEBP1 TSPAN12 KLHDC2 PDCD5 EMP3 PGM2L1 NICOL1 PPP1R11 UGP2 ZDHHC14 FAT1 PRELID3B NUFIP2 THRA ALDH2 PFN1 TLE4 PIK3C2A FGF1 PTP4A2 LRATD2 DOCK7 MRPL50 TIPARP OSBPL6 HYAL2 SLC7A5 CD47 CCNC ARID3A GNA12 LRATD1 MRPL20 GPX4 GLRX5 FSTL1 KLF6 FMNL2 TMEM176B DYNC1I1 PLEKHA4 XPO1 CHST8 ST13 NONO PLIN3 MTRFR SMARCB1 ZCCHC17 RHOC DLG1 OLFM2 ACAA1 IER2 PITPNC1 CD74 BST2 UQCRB WASL COL4A1 PCDH20 WDR74 C2orf80 MCUB NRARP BOD1L1 MACROD1 ATP6V1B2 APOC1 CACNG8 SERPINH1 PEX39 SFRP1 DCTD CCNL2 CMTM6 UCHL1 ZC2HC1A INKA2 KCNE4 KCNF1 METAP1D FGF12 MIDN PEA15 IFT22 PPP2CB CBX6 FAM221A TOMM22 ADCYAP1 FOSB ABHD17C ZFPM1 RUNX1T1 MORF4L2 UXT UGDH ASPA CUL3 TUT4 MT-CO3 SPRY4 DNTTIP2 CALR ARC PEG3 DLC1 ETV6 SLC66A2 UBE2R2 GLIPR2 SOX6 SFT2D1 SC5D CTSO CLEC11A TNFRSF21 SNX10 PNMA1 TPM2 STAT1 S100A10 GPI DNER SNTG1 NSD1 CBR1 CRISPLD1 VCAN BOC NDUFB9 ZMAT3 RPS14 H4C3 YY1 COMMD2 PLEKHM2 UBE2M FUBP1 MIF RMND5B DSEL USP7 MRPL10 C5orf15 MTMR2 DYNC1LI2 PYCR1 MLEC RNF150 BCAR1 DERA TRMT2A DOK5 RGS6 SH3PXD2B DYNC2I1 EEF1B2 DNAAF4 LETMD1 STMN4 NOP53 RPL9 LRFN4 RPL11 MYL12B RPL10A NDUFA13 PSMC4 DNAJC19 GLCCI1 QKI GLUL MEX3C PTPN12 TPD52 TMEM132A CTHRC1 TRIO RPS18 PID1 MYADM VAMP5 GSTA4 JAM2 RPL7A PRDX1 RRM1 HDLBP TMSB10 GNAI1 RAP1A TRIP6 SERTAD1 COX5A UBB CALM1 MICOS10 BCL2L13 SWAP70 CYSTM1 CENPB MEIS2 HRH1 PKM LEPROT CTSB RXRB TXNDC17 AHCY ZHX3 CDC34 MT1F LITAF NCAM1 MTHFD2 CSRNP3 BMI1 HIF1A HLTF PFKM PIK3IP1 URI1 UST PON2 IDS PRMT1 AHI1 ARHGAP22 CLTC PLPPR1 REEP2 SOX9 RFNG TLK1 ATAT1 HS2ST1 PIP4P2 PMVK PDLIM7 SLC4A4 TINF2 SMCHD1 MT1E NASP PROX1 SEMA5A PLOD3 NFIC FAM168A ID4 AKT1 ARHGAP42 EFNB2 TRIM22 FERMT1 AGAP1 ZFP36L1 HNRNPDL ADAM9 TMEM160 PGP NPM1 NCK2 RING1 SPIRE1 THSD7A BET1 NEK6 UBE2H BPHL NDUFS4 GSE1 PHLPP1 LYRM2 GLT8D1 ASAP2 KAT5 GATAD1 IRF3 SHC2 HDAC2 B3GALT6 NPTN CIRBP BBOX1 ADK TMEM54 MT-CO2 GJA1 ITGA7 FXYD6 HSPA9 GRB10 RAB34 KPNA4 WIPF3 ATP6V0D1 METRN ORAI2 RGR MAGOH MDK VPS51 BEST3 MAGEF1 CRIP2 NAMPT ALDOC MT2A DLX1 C1R ASAH1 HOPX DDIT4 BCHE DLX5 CHRM3 CHIC2 CAVIN1 SCRN1 DPF3 ID1 CNRIP1 DUS1L TTL CUEDC2 IMP3 RYK DGCR2 THRAP3 PRPF38B SMARCC1 ACSS3 LRP1 SPEN HLA-B ACTN1 SRRM2 DENND2B DIPK1B CDC42EP4 CAPNS1 CCT4 PLAAT4 SORT1 ATF3 GFAP CAPG GNA11 VMP1 BCL7A HEBP2 LANCL2 MXRA7 GALNT13 SORBS1 TFPI HLA-C GNB1 HIGD2A CCND2 FYN SPARC CRB1 DYNLT1 PLAT TMEM14B BRI3 EIF4A1 MID1IP1 GTF2I RACK1 PCBD1 CITED1 PER1 EIF4G3 AFDN CLIP2 TNIK TIMP1 APBB1 CASK ABCG1 TUSC3 MGA GPX1 CCL4 TSTD1 RPL26 CMBL GSK3A FTL MT-ND4 KHDRBS3 BCL7C CLSTN1 DDAH1 PDZD2 KPNA2 USP9X RBM42 RSL24D1 SCAMP5 TOP2B PHC3 MCTS1 EIF3E TAF10 NBPF1 SPTBN1 CEBPG RARRES2 TNKS PCMTD2 RALBP1 LMO2 AKT2 PLAAT3 AHCYL1 ID3 HARS1 COX7B PELI1 PRP4K ADGRB2 MRPS30 OAZ1 AKIP1 IFT25 TOX GFRA1 ACTR1A EYA2 PPP1R12A GLO1 DVL3 VKORC1 A1BG NDUFB2 GNAI2 DYNLT3 PPIB MAF1 SPATA6 BCR CIB1 MRPS15 RBM3 COBL NAP1L5 USP14 PINK1 GNAQ IER5 UGT8 MAF CHDH ST3GAL5 RIOK3 TRIM28 LIAS HOMER1 LMAN1 CDKN1B CDH4 ZNF787 GLRB CD44 ASAP1 GNG7 RNMT LZIC MBD2 MKNK2 PCDH18 DGUOK HNRNPH1 MAPK1 IGF2BP3 CHMP2A EFHC1 POMP CCND1 MT-ND4L ENO2 TMEM176A SSR3 S100A13 CDK11A CRYL1 MRPL15 YIF1A ROBO1 DCLK1 ECE1 WLS PARVB PAICS OMG USP54 DNAJB11 REV3L DCHS1 BTBD6 PPP2R1A CD63 SUCLA2 HAPLN1 GALNT1 PCSK2 TMEM100 MSN POLR2I ZFP36L2 MCL1 ZNRF1 IL1RAP CDK4 IER5L ACAA2 TMEM178A DUSP4 BBLN RFX4 FBLIM1 ZNHIT1 HSF1 TRPM3 UBALD2 HES4 CADM1 TMSB4X ADM SLC27A5 PRR7 CDC42 NCBP2AS2 RANBP1 AP2M1 PDHA1 HMGN2 MOAP1 SKP1 RPL4 PSMB6 DEAF1 TCF3 ELAVL3 RPS8 PRKD1 WBP4 PQBP1 DDX3X EPCIP LAMP5 FOXG1 AATF TRMT10C KPNA6 PTPRD ITPA KLF4 THY1 SOD1 EBNA1BP2 TTYH3 CLPTM1L COMT CHRNA1 PDIA4 GPR162 MAP2 IGFBP3 DDX41 HSPH1 ARLN PSMD13 DPP7 EMP1 ITPR2 DHX36 DTX3 LUC7L3 GSN ZNF644 PRPF6 SMAD9 NDUFS5 SAPCD2 SOD2 PHF5A POSTN ADGRG1 ETV5 SHD MTSS1 CHLSN NELFE GAS7 TXNDC12 CFL2 MACF1 GADD45A KLHL28 LDLRAD3 MAP9 HP1BP3 IGSF21 PSMA4 CCDC85B SLC1A3 KCNIP1 YWHAH PLCE1 LAMC1 DPM3 SRSF4 KANK2 FAF1 HNRNPA1 PDE4B NR3C1 TRAPPC6A IRX1 RAP2A SCML1 FKBP10 PMP2 SUCLG1 TOMM40 KMT2B PAK3 LPIN2 SMS AMH DNAJB9 ARF4 FADS1 PPA1 TUBB ADAM12 HCFC1R1 POU3F2 CD99 SCOC NCS1 TRAPPC3 SRSF3 BTG1 PRR13 COPB2 PSME1 PAK2 PGK1 SATB2 TUSC2 PDIA6 TM4SF1 BNIP3L OARD1 ATP6V1G2 RHOA CCNG2 TECR TRIM24 TMT1B SOX8 SACS CCNG1 CAT CPLX1 GYPC POLR1D ATP2B1 FERMT2 YPEL3 MGAT4B TTC14 COPS2 DNAJC21 ARL6IP5 DECR1 PEBP1 NFIX LSM14A MLC1 ZYX DPY19L3 BPTF CREM PRRC2C HPS4 CRIPT ECI1 CCDC80 TFRC REST KLHDC3 POP5 NEDD8 EIF2B2 PHF19 RNF19A MKRN1 EI24 ZNF853 EVA1C PAM CAMK2D NKAIN3 HNRNPH3 TLN1 AMZ2 CACNA2D1 RANBP17 SOX4 UPF1 CENPF NIBAN1 C12orf75 VEGFB MLLT11 CCDC91 FOXD1 TMEM38B FBXL15 ANKRD28 EIF3L HEPN1 MRPL43 LFNG ALCAM RRP36 ACO2 FRG1 PMF1 LRRC1 OPHN1 CXCL14 GNAS DLX6 INTS1 RIGI ANXA5 MDH2 CARD19 SPTAN1 TMEM168 KGD4 FUCA2 RPS24 RPS20 FRMD4A TM7SF2 GSTP1 RNF113A EMC10 RGN TP53I13 NKX2-2 RUBCNL DUSP1 RASSF4 AKIRIN1 TIPIN CNOT8 EEF1A2 XRCC6 HSP90AA1 SND1 GLG1 HNRNPA2B1 PPP1R14B EN1 KIF9 NCBP2 NANS TNRC18 DIRAS3 TAGLN3 POLR2G NDUFV2 P2RY1 NECAP1 BID NETO2 EIF1B ZNF655 CEND1 ROCK2 PSRC1 LHX2 RAB3A CHGB APRT CCDC107 PNRC1 MRPS27 ATP2B4 FSCN1 TFAP2A ZNF226 ENTR1 SAMD4B MYO16 PPIF ATP1B2 FAAP20 MEX3B BHLHE41 FAM107A ZDHHC21 SLC1A2 KDELR1 DPYSL3 RNF7 ABR SEPTIN7 RPS29 BNIP3 GADD45B KCNJ16 ACSBG1 PLOD2 SOCS3 COL4A2 NOS2 RTKN NSMCE1 RPL19 AFAP1 TBL3 NFIL3 MCMBP PARP9 ID2 HSPA1B GAP43 RPL37 LPP MGLL LHFPL3 CELSR2 NPAS3 ERBIN ARHGAP24 IQGAP1 NUPR1 ANK2 ABHD17A ANKRD46 LAMTOR5 RIT2 TRAP1 RMDN3 FKBP14 OCIAD2 LRP3 IFIT5 LRRN2 PRR3 RNF187 PPP1R15A TUBA1C SCN2A TMEM14C CLIC4 NT5C3A GPANK1 TUBB4B TSPAN13 ATP2A2 PRDX5 TMEM47 SH3GLB1 ELAVL4 CSMD3 EMC3 MALSU1 SDHAF3 TRA2B WSB2 GNG12 PRUNE2 HEPACAM ALDH7A1 CXADR JAG1 SNAP25 PRKCSH NRN1 SERBP1 PIGX CTNNB1 LUZP2 NARS1 CTXN1 KIAA2013 CRYAB RSRC1 DFFA KCNQ2 DBI EPC1 SRM PSMD2 VAMP2 PFN2 EEA1 MEGF8 RPS23 COL9A3 TM2D1 RDH10 YWHAB KCMF1 TOX3 NEDD9 SF3A3 MAGED2 SH3KBP1 HES6 MAP2K2 CAMK2N1 TXLNA ZSCAN18 PGRMC2 TACC1 WEE1 POMGNT1 GALNT2 HIP1R SRSF11 ENC1 ASNSD1 CREBZF CDH2 FUS CCNL1 AK2 ELOVL5 CHST11 HSPB1 RPS27A NME1 HSPA8 DARS1 LUZP1 DIPK1C ARL4A CORO1C APEX1 LAMB2 S100A11 NFE2L2 TMEFF2 DPY19L1 TIMP3 TAF9B NIPSNAP2 RBM14 MT3 RHOJ ATOH8 PKN1 CNR1 NDUFA3 NES EIF4G1 RSL1D1 LRRTM4 ZNF428 CTSA NCOR2 PSIP1 SMUG1 CTSZ RPH3A CSTF2T SDC3 ATP13A3 S100A6 GPX7 ZNF12 SPRY2 DDOST RAB3GAP2 CPNE4 ANXA2 APPL1 STK17A PSMD3 SRSF10 MYL6B ERRFI1 ZBTB20 KMT5A PJA2 MOCS2 TRIM2 PDGFA ARHGEF26 POLD4 TNFRSF12A MRPS16 EMP2 HERC5 RSRP1 GNG2 ASCL1 LIFR IQGAP2 DALRD3 SELENOW EXOSC8 RBP1 KLF9 MT1M BEX1 MYL12A NINJ1 CSGALNACT1 FAM110B SLC18B1 CLIC1 TSPAN3 PCMT1 RPS12 SPATS2L METTL5 TBPL1 RTN1 MDM4 SEZ6L CSNK1G2 RIPPLY2 CAP2 TNFRSF19 ZNF302 BCAP29 GABARAPL1 LENG8 LMO4 EFEMP1 UQCRQ SUZ12 ARL6IP6 MAPK8IP1 ZNF521 SDF2L1 CHMP4A NNAT PTGFRN CCN1 MRPL41 CYB5A MRPL24 ABAT APOE XAB2 CALU CDCA7 FAM216A TUBB6 RPL36AL ATF4 BLVRB WSB1 ZNF326 TCF4 CPNE2 BDH2 CTSF QDPR CAPZB MMADHC TUBGCP2 SOBP EGR1 TXNIP FBXO17 MRPL47 TRIM33 MAN1A2 MED30 BAG5 CREB3L4 FABP7 GABBR2 NDUFV1 DYNLT2B ADAR ABI2 MRPS18B JUN SH3BGRL3 NUDT3 TANC2 HINT1 YES1 IGF2 ARL4D MT-ATP8 FABP5 BCAS1 PMP22 GADD45G SPP1 TLE5 PRAF2 POLR2L COL16A1 SIRAL2 ZNRD2 EXTL3 EDF1 PLTP MT-CO1 NOAZFP WWTR1 TIMM9 PRPF31 PRRC2B SERPINB6 MAZ GNG5 ZRANB2 FAM181A PTX3 SHOX2 RGMA CPVL CERS1 HMGN3 MAP4 GIPC1 NLGN4X PPP4R2 RPL38 SNX1 RBMS1 PGAP4 TWSG1 HSP90B1 RCAN1 CHCHD10 TSPAN7 HTRA1 SFRP4 DPY30 ATP1A1 NDUFB6 SFR1 C1orf122 RPL13A FDFT1 CDH6 MCAM DKK3 ASCC1 YWHAG LMNA PDLIM4 TAF13 SLIRP RBM38 MT-CYB SYNM ZNF593 PLS3 EVL SPRY1 SLC44A1 CORO7 TMEM50B UBE2L3 CSNK2B HSPB6 NAV1 NFIA ARPC4 STK11 RPS19 WDR82 APLP2 DNAJC8 SCG5 DNAJA1 ERF TMEM67 GPR17 MYO9B ZCWPW1 RNF114 KMT2E GATM DPYSL5 PRDX6 MYLIP TOP1 DNALI1 FXR1 TMEM259 MDFI CA12 CASP3 SNTB2 IFI6 FKBP5 EVA1B CXXC4 CHST7 ETFA POLR2C VAV3 SCCPDH RGS2 EGLN2 SYT1 CLU RBFOX2 DGKG SFXN5 SOCS2 PPP1R10 CDV3 TUBB2A REXO4 GPAA1 NUCB1 PREX1 CYCS RBBP7 PHC2 UBE2D3 GOLGA4 OAT NSG1 ZBTB7A HIGD1A PDCD10 SYNCRIP ADAM19 ANXA1 TRIB2 EID2 TMEM123 FGFR1 AARS1 NCAM2 ADNP SMYD2 ARHGAP21 AMOTL2 CSPG5 TUFM UFC1 GPM6A IMPACT PMPCB MCC ANGPTL2 SEMA6D ZEB1 CTU1 CAMK2N2 AGT ACSL3 EDNRB DLL1 NT5DC2 NHERF2 TPM4 CAMK2B PRMT5 TMF1 GPM6B ISG15 MAX RPAP2 PPP2CA PSMA5 PAXBP1 TENT5A REPIN1 IVNS1ABP CRIM1 B4GALT5 PIK3R1 DAG1 LHFPL6 PSMA1 BCAT1 RTN4 ATP6V0A1 MRPL23 CLGN DNPH1 ASH2L MTPN RAB1A EEF1A1 ATRX DGKZ CCM2 PHACTR3 NDFIP1 YRDC HRAS MBD3 SLC25A36 PEX16 ATP6V0B FAIM2 MARCHF1 TMEM97 CRMP1 ITGB8 OSBPL1A PTPRZ1 VGLL4 FIBP PSMD6 CPE SYMPK SCD5 TRIM13 MRC2 PTGES3 MEST SRGAP3 CYTL1 NUDC CBX1 WASF2 CAMTA1 PRIM1 SCG3 NFKBIA SEZ6L2 LYST CCNY USP5 NTRK2 SEC61A1 WASF3 RPL8 ATXN2 MOK EIF1AY SLC27A3 PSMD8 COPZ1 HDHD5 MAP3K20 ATL1 ZDHHC6 ELOVL2 LYPD1 RPLP0 TPT1 ARL4C CD151 UBE2L6 TMEM50A GOLGB1 HMG20B BRD7 MTX2 SSBP4 ECHDC2 SNX12 DPYSL4 NEU4 SIPA1L1 EPAS1 NOC2L WSCD1 VBP1 FAT3 CDK13 COL9A2 TRIM36 SPARCL1 HES1 PKIB PRKAR2A CEBPD PGLS SLC2A4RG TBCB AGRN LGALS3BP SF3B2 MT-ATP6 AP2S1 AGO3 FREM2 DENND2A ANKRD11 HDAC1 SLC25A37 LAMA4 PEF1 MRPS12 CIB2 C11orf96 ACAT1 FAM120A CYFIP2 CALD1 APOD ACTN4 BTG2 HLA-DRA PDPN INA PHACTR4 EIF4B GPR19 PLLP KLHDC8A TRUB2 CBX5 ITM2C TXNL4A POLR1H NRP2 VEGFA PFKL IP6K2 MT-ND5 AURKAIP1 SALL1 TLE1 C1QBP TMEM243 PDGFRA MT-ND3 ARRB2 SPRED1 TCIM H2AX RPS4Y1 LPL RNPEPL1 DHPS UQCRFS1 EFEMP2 MLF1 RUNX1 ZYG11B SMAD5 AAAS HLA-A CORO2B KNOP1 GPCPD1 ETV4 ZNF148 TTYH1 DMWD TP53 COX7C SPCS1 DNAJC4 PUM1 RPN2 CSRP2 SEPTIN11 CLPTM1 HLA-F FZD3 CD81 DCK NAT14 KIF1B ATRNL1 LGR4 IRS2 CSRP1 CLDN10 PLD3 LGALS3 ARHGAP5 MAPK10 PMEPA1 PSTPIP1 PCDHGC3 LAPTM4B PRR14 CHL1 PARP14 TNFAIP6 ZCCHC7 SERINC1 COL5A2 TAGLN2 MRPS33 MT-ND6 PCBP1 PTPN14 NBR1 MAP1LC3B FAM20C COX6B1 MAP3K13 DTNA AKAP13 PABPC1 DCLK2 GDAP1L1 INAFM1 DNAJC12 PKN2 PITPNB SEPTIN9 NRDC NECTIN2 KDSR SUMO2 RFTN2 OS9 TP53I3 PLPP3 PTGR1 PTPRF RHOU ANKRD12 KBTBD2 CHD1 PCGF2 NDUFB1 MARCHF9 CHRDL1 BCL6 ATP1B3 TNC PES1 NKTR PIK3R3 INSYN2A FLNA EMILIN2 DNAJB1 TMX3 H1-10 TMEM147 ERH TCEAL1 HDGF HOMER3 RAD23B RPL15 ALDH1B1 FNDC3B EVI2A SMC5 UBE2E2 BASP1 TMEM60 SERPING1 PPP3CB GNB2 RASSF2 CTTNBP2 ATP6V1G1 NDRG2 CST3 CENPV MORN2 EIF4EBP1 TRIM47 IFITM3 AGFG1 GLS RER1 LRRFIP1 REC8 CNDP2 NKAIN4 RHOQ CNN3 PPIC CLIP1 TRAF4 SMC4 U2SURP PEPD B4GALT2 PPP1CB CCDC34 PCDH10 SRRM1 S100A16 TPM1 DCTN1 SH3D19 ANKH UBE2S PNN FARSA AGPAT5 CUTA SLC6A11 CCDC102B AKR1B1 P2RX7 HEBP1 UBXN7 DYNC1H1 PURB RPL22 OSBPL8 USF2 EIF3B SCRG1 SNRPE PRCC GPSM1 CDKN2A CNKSR3 MPDZ HSPA2 LMO1 MAGI1 DCX MRAS ZFP36 SELENON ARID5B MPPED2 SAMD4A EGFR EIF3F ADD3 NADK2 HNRNPC SHFL CAP1 TGIF1 GOLGA8A FUZ ISOC2 SEC11C TFAM TOMM20 RPL31 SLC6A8 GBP1 CALM2 EPN2 CITED2 SNRNP70 BIN1 MANF SCN3A HSD17B11 KLHL4 ALYREF F3 STMN3 H1-0 FGF14 NFKBIZ CCSER2 MEOX2 ARMCX1 SIPA1L2 MIMS2 PTN MT1X NR2F1 GRN RABAC1 HSPA1A CBARP GRIK2 METRNL TSPAN5 S100B CBX3 MIB1 KIF26A GLIS3 BICD1 CFAP298 EIF4G2 CCND3 ARPC1B TMED9 SEC61G PSPH PFDN4 MRPS22 TRIM16 MNAT1 TGOLN2 MBD4 KCTD12 CDYL ARID1A SUGP2 RASSF8 GTF2H1 GPR158 VPS26A NMB SAT1 ATP5IF1 APP AK4 PNMA2 RNF157 CNIH2 COTL1 SAMD9L CXXC5 SDF4 PIPOX ENO1 KDELR2 PLP1 TYMS BEX3 EEF2 PHLDA1 PXDC1 SRP9 ABCA1 TCEAL4 MT-ND1 PCDH9 GPATCH2 LIMCH1 NACC2 VOPP1 SESN3 ATP1A2 TMA7 IMPDH2 CNTFR CBX4 FKBP9 LMO3 ARID5A KLRC2 NRXN1 PRDM2 PKIG MAP3K1 TBL1XR1 BCAM PITHD1 BRD4 LTBP3 VIM MAT2B LIMA1 RRBP1 TMEM158 SEC14L1 EPHA4 MAPT FARP1 IGFBP2 MRTO4 CIAO2A AKAP12 IGFBP7 YTHDF2 ELMO1 HNRNPAB IGFBP5 RGS12 LY6E LDHA CAST UBA2 JUND SLC25A5 IFI44L TIMM23 DPYSL2 SLC8A1 STXBP1 ATRAID ROCK1 OAS1 ODC1 OLIG2 KMT2C NPEPL1 SPCS3 GSTO1 GDI2 PDLIM3 NTM RIN2 CHST2 DUSP6 RUVBL1 ATP1A3 SAP30 G6PC3 BZW2 ARMCX3 GAS1 SPOCK2 AQP4 ABCD3 UFM1 CHI3L1 XAF1 IFT57 NALF1 FZD7 PDLIM1 HLA-E MAP1LC3A CEBPB DPP6 M6PR PHYHIPL

Column: mmc6.csv--Unnamed_3
Genes (1965): SPRY2 DGCR2 TBPL1 HERC5 MN1 DMWD EMP1 CAPNS1 SPRY4 VAMP5 HSD17B11 CPLX1 ACAA2 HES1 BID ADIPOR1 RIOK3 TMF1 LSM10 DNPH1 LAMA4 TUT4 MAGI2 CFAP68 GABARAPL1 DPYSL4 OXR1 GDI2 RIN2 UBE2D3 TSPAN5 PRKD1 MX1 EMC10 KANK2 PAXBP1 NUDT1 KLF4 PLS3 PGP FADS1 IVNS1ABP HMGN2 MIER1 ANXA1 MT1X CNOT8 NIBAN1 IDI1 FLNA EVA1C AGO3 NFIA ACAT1 MRTO4 NDUFB6 SEC61G TIPIN AARS1 EPN2 KCTD12 LRRC1 PSMC4 NDUFS5 SEPTIN8 EVA1B MAP9 MRPL43 PAM NDUFS4 ARID4A CHST11 DUSP6 XRCC6 DBI TINF2 MPDZ CSPG5 CDCA7L LCAT GLUL MEOX2 BCL2L13 ARHGAP42 CDH6 PLPPR1 SUCLA2 SYP TMEM176B INA BCAM BCL7C PURB CAPG NCS1 RANBP17 MIB1 SIPA1L1 OLIG2 CHST3 CD44 ATRNL1 RSRC1 SHD MAP3K20 CBARP TIMM9 PEG3 SH3KBP1 CITED1 HARS1 NDUFA3 BEST3 CCDC80 DEAF1 CHRM3 BCL7A MAPK10 CALCRL SMCHD1 FGF14 CORO2B CLIC4 TMEM50A RPN2 GPR19 LYRM2 MT-CYB PJA2 PEG10 SND1 RIT2 FTL BST2 APOC1 PREX1 NSMCE1 ALYREF PSMD6 CDC37L1 DPY30 PRR13 EIF2S1 GPR17 CCT4 SORT1 MAP1LC3B RPL13A GAS7 TTL SLC25A37 FREM2 RBM42 SLC11A2 TCEAL4 EBP HNRNPAB USP5 ASAP1 LENG8 TGOLN2 GLIPR2 INTS1 TOMM22 CCDC34 SINHCAF NELFE HDAC5 CEBPD PLEKHM2 TMEM160 CUX1 ZBTB7A BPNT2 CHMP4A SLC6A8 EIF3J DCN FUBP1 CTSZ NAT14 ADAM9 GSE1 NKAIN3 CAMK2N1 PPP1R14B OPHN1 NT5DC2 DDX19B SCCPDH COMT SLC66A2 CCM2 EXTL3 MAZ MRPL41 NIPSNAP2 EPHA4 ATAT1 DCK LRRFIP1 PSRC1 MCC ALKBH5 HOMER3 AZIN1 SIPA1L2 DTNA TUBB6 GAS1 CYRIB LAMC1 KLF6 MGMT PPA1 SEMA6A TAF1D PHACTR4 DDX41 RPS27A NNAT MOCS2 CALM2 BCAR1 ADSL UBE2M MLLT11 DNAJB1 CDCA7 PTPN12 RUVBL1 ISOC2 C5orf15 RUNX1T1 PLIN3 SRD5A3 DLL1 METTL25B ZC3H11A PABPC1 MDFI CHD7 SALL1 GNA11 MAPT CUTC BCL6 C1QL1 TRIM24 RPL8 PUM1 SLC8A1 RTN4 UGT8 PPDPF GPM6B SLC25A36 GNAS CHL1 TIMM23 PLAAT4 FSCN1 PDE4B HEPN1 CSRP2 URI1 LETMD1 PITPNC1 DDAH1 AKAP12 FAM13A HDLBP MTSS1 WTAP SMAD9 ARFGEF3 MAN1A2 MCAM LDHA ACO2 MYL12B PEA15 NKX2-2 POP4 C1R TGFB2 CDK4 AGT EIF4A1 AMH WDR82 SNX1 TNFRSF19 MYADM SERINC1 MT-ATP6 AAAS SEC11C ASAP2 ARHGAP21 SLIRP FARSA DGKZ THRA RACK1 TLE4 MT-CO2 ADGRG1 SEZ6L UBE2E2 OLFM2 RO60 PLEKHA4 CCNL2 KCNIP1 SH3PXD2B UPF1 PSMA5 MSI2 HLA-E IGFBP7 SHC2 RPL22 MT-ND1 POLR2J SWAP70 EMP3 SF3A3 COL5A2 DNAJC21 EIF4G1 NAP1L3 MYLIP NOC4L ARMCX1 DECR1 ZHX3 MRPL10 WBP4 CACNG8 WBP2 LPP EIF3E TOP1 MDM4 ATP1A3 KIF26A RSL1D1 FAF1 LAPTM4B SCN2A INSYN2A GGCT ASCL1 CALR ACTN4 MEX3B HEPACAM DPP4 MYL12A NKTR TCEAL1 BRD3 MMADHC WWP2 CBX4 ETV4 FIBP GFRA1 PCBD1 C1QB CUTA EIF4B CCNB1 FAM120A PGAP4 TMEM243 SLC18B1 CALU ATF4 KIF21A ZNF593 TIPARP EEF1A2 CD47 KDELR2 PSMD13 TOP2A HNRNPA1 COPZ1 ATRAID PHF19 MRPS16 UFC1 SRM RGS12 ACTN1 SOX9 HSPA8 TMEM259 RHOQ RAP2A HOPX ARL4C PRUNE2 TRUB2 CNTFR CEBPB MTHFD1 DNER CAMK2D NUFIP2 LFNG TMEM14A DHX36 PFKM RSRP1 LRRN2 SULF2 PRPF31 GPM6A CAT TMEM168 PCGF2 PRKX FNDC3B TNIK GRINA CAMLG STMP1 GLRB UBB RTN3 HMOX1 GLS DYNC1LI2 RNMT ATP5IF1 SLC1A2 FBXO17 CSRNP3 SRSF10 CAVIN1 ABAT ZNHIT1 NDRG3 SCOC TMEM158 MPPED2 ZNRF1 TRAP1 VCAN ETV6 RCHY1 PSMD3 COBL MTHFD2 NAV1 ARHGAP24 PDLIM5 COMMD3 LHFPL6 MRPS30 MCMBP ZFPM1 POLR2L ASAH1 PAK2 RTKN FRG1 EIF4G3 SNRPE PLLP PID1 SMC5 TSPAN7 PRMT1 SCRN1 USP54 CENPE SMC4 LDLRAD3 WWTR1 IGBP1 PSMD2 JUND APPL1 ANP32E CD99 PMVK ALDH2 AKIRIN1 PRP4K KCNMB4 ACSL3 TBCC CREM ENO2 ENTR1 CRIP2 SPP1 MDK SOD1 MKRN1 DLX5 ROBO1 NPAS3 MFF XAB2 USP53 TRIM22 RPL19 PLP2 AQP4 PDPN CPE FAM110B MIDN CXXC5 MOAP1 CHRDL1 KBTBD7 PSAP DPYSL3 TRA2B FABP5 TWSG1 ATP6V0D1 ADAR NICOL1 HES6 CUL3 CLIP2 MAP1LC3A CHIC2 YWHAH RBX1 PCDH18 NFKBIZ NOAZFP LSM14A CSRP1 CRIPT SOCS2 LMO4 CHD1 POLR3D DNAJC4 PPP1R11 PNMA1 DCTN1 MBD3 MSN ECT2 H2AX SEC61A1 COX7B SFRP4 DLX1 ERF CA2 COL4A1 MAP3K1 KMT5A TNFAIP6 ZDHHC21 RPL4 HIF1A ZNF219 RGR PSTPIP1 NDRG2 MRPL15 SLC1A3 ABCG1 KCNIP4 PLD3 KMT2C GLT8D1 AFAP1 TNKS SERPINH1 PIGX WLS HAPLN1 TRAPPC6A TMA7 USP14 TMEM38B FUT9 TNFRSF21 SERTAD1 ZNF644 PSPH SUZ12 COX7A2 DSEL CLGN DDIT4 PARP9 IQGAP2 CHCHD10 DPYSL5 TM9SF2 SLC4A7 PRCC HLA-F PMPCB MAP2K2 MED30 SAP30 YWHAG ARL6IP1 HSPA1B MORF4L2 EZR KHSRP PTPN14 TTC19 TSPAN13 AEBP1 TXNDC12 PDLIM3 PRDX1 HLTF FOXG1 HIGD2A CTSB TMX3 BCAT1 SEMA5A NARS1 REST ELAVL4 INAFM1 OAZ1 SOX4 C2orf80 RCAN1 MAF ZNF148 CST3 BOC RBMS1 POLD4 FBXO25 LDOC1 STK11 IGFBP5 UBALD2 TDP2 ARPC1B RIPPLY2 SFT2D1 DNAJA1 EEF1A1 MT3 EIF3B LIPA ITGB8 CPVL CLDN10 MT-ND4 OAS1 SELENOW CA12 TUBB2A WIPF3 DDX21 LYPD1 FKBP5 RRP7A CALM1 DYNLT2B KCNF1 TLN1 POMP ERH SYNCRIP AGRN PNMA2 DTYMK TAF10 MTCL2 SUMO2 SC5D ZRANB2 RNF113A PRR3 SUGP2 CHST7 TMEM181 AATF SCD5 UQCRB FGF12 TRMT5 BBOX1 ALDOC HSPB1 MCL1 ARL6IP6 MZT2B BCHE PLP1 ACTR1A DDX3X RABAC1 NAP1L5 YBX3 DGUOK U2SURP NRP2 PPP1R15A B3GALT6 SMOC1 AGTRAP EGFR CCNG1 CLK3 CCDC85B PNN BIN1 DUSP26 CNKSR3 IMPDH2 RHOU PRAF2 TNS2 NEU4 GLO1 RPLP0 PIPOX KLHL28 HSPA9 GRIK2 REXO4 UGDH INSR DPF3 AKR1C3 TUBGCP2 ZCCHC17 SCRG1 CTNNB1 GNG2 MRPL47 SLC4A4 SYT1 DOK5 PPP1R10 CDV3 ROCK1 C1orf122 TKT B4GALT2 CIAO2A LRATD1 CIB2 VAV3 TRIM28 PGRMC2 SDHAF3 HDHD5 PRDX6 PPP2R1A SERPINB6 AMZ2 CAPZB MAPK8IP1 BARD1 FXR1 TRIM16 RRBP1 FAM216A NPEPL1 DERA FZD7 PTGES3 MTPN HNRNPL NDUFA13 CENPV GLCCI1 BTG2 RNF19A LAP3 DAG1 S100A16 TNRC18 HSPH1 SCAMP5 TMEM98 WASF3 EIF1B SNX12 ANKRD12 DYNLT1 CMBL DGCR6 UBE2S FSTL1 HSD17B8 HPS4 ATP5MJ SOBP HACD3 TAGLN2 TTC14 LUZP2 SMYD2 CEP15 C11orf96 CSNK1G2 SSBP4 DDOST ZNF787 PPP2CB ZSCAN18 TM7SF2 HLA-A LUZP1 JAG1 BZW2 GNAQ NEDD8 KLHL4 EMC7 HMGN3 RPL11 ZNF853 REEP2 NDUFB9 COX5A SCG5 PKN2 SMUG1 SMARCC1 PRKCSH REPIN1 SRGAP3 AKAP13 GALK1 PHACTR3 RPS20 CNN3 COMMD4 KCNN2 PITHD1 RPS14 CRB1 GADD45A APOE NBR1 SEPTIN7 ITPR2 CLPTM1 EBNA1BP2 REC8 LRRC4B TNFRSF12A CCSER2 ARHGEF26 PRRC2C PTPRN2 HLA-DRA MAGED2 PQBP1 G6PC3 ARC LY6E RARRES2 PDLIM4 SEMA6D PCDH9 OSBPL1A CNDP2 ADCYAP1 IDH2 IFI6 GAP43 MEGF8 ZNF302 ANXA2 ECHDC2 MT1F DIPK1C FAM168A TOX3 DYNC2I1 EFEMP1 ANKH GTF2I HLA-B NRARP VWA5A POLR2C ZNF226 CPNE3 IMPACT NSA2 SHOX2 MAX TMEM147 ASCC1 ADNP PIP4P2 S100A11 TLE5 B4GALT5 PYCR1 PCDHGC3 PLTP FAM181A STK17A PCDH20 RBPJ ADM RAP1A PMP22 SAMM50 ALG5 RAP2B CXCL14 FAM20C CCN1 SELENON ATP1B3 AGPAT5 AHCY MBD4 CBX5 ATP1A2 CLIC1 UXT NCK2 C3orf70 SAMD9L PARP14 EEF1B2 FUCA2 MYO16 RRM1 PARK7 SOX8 RAB3A KLRC2 PHPT1 PSMD8 ZNRD2 RMDN3 ELMO1 SLC25A11 EN1 KIF9 RAB18 CNIH2 GPI TSPAN3 LITAF EPC1 TFRC TRIM33 DUS1L PSMB7 GATM DDX50 CPNE4 ATP6V0A1 GPANK1 TIMP3 IGSF21 PRIM1 GHDC MARCHF1 TMEFF2 EGR1 WEE1 SDF4 RNF157 PIK3C2A OLIG1 LRRC17 PAPSS1 CDC34 PCMTD2 SPSB3 GNG5 GNAI1 CDH2 LHFPL3 CTSF RBM38 SPAG7 MBNL1 ATP6V0B IER5L DLC1 DMRTA2 KAT5 MEGF11 SHFL CIAPIN1 STAT1 TRPM3 ITPA TM4SF1 BPTF CENPB CERS1 CITED2 MANF POP5 PIK3IP1 SRSF4 TCIM IL1RAP NR2F2 IER5 PHC2 EIF3F CACNA2D1 TAF13 AK2 USF2 TOMM40 NCBP2 QKI MYO9B ITGA7 SSR3 ENHO DNAJC12 SRP9 TUSC3 EI24 SELENOK TP53I3 NR2F1 RARS2 CYSTM1 PHLDA1 LAMTOR5 H1-10 GPX1 TMEM54 PTN GPR162 RHOJ SIRAL2 SPOP LIMCH1 RPL38 USP51 LYRM7 SH3BGRL3 GPCPD1 KHDRBS3 MRPS15 CYTH1 UBE2L6 ZNF326 CUEDC2 RAB3GAP2 ZEB1 VGLL4 FNBP1L CCNL1 SLC25A5 NUCKS1 CAMTA1 RPL10A AKR1B1 EIF3M COX6B1 MT1E METAP1D TOX TMEM176A POLR2I TMEM50B DNAJB11 HDAC1 SLC6A11 PRELID3B DLG1 GPSM1 MIMS2 POSTN AKIP1 RING1 PMF1 ANK2 SPRED1 ADAM19 PIGT KIF2A RYK RFTN2 ACSBG1 CORO7 MACROD1 PSIP1 NPTN MT-ND5 ACP1 GNG7 CDK6 UST SDC3 NOS2 CAMK2B RBFOX2 RGMA AFDN MZT2A APRT TMED2 MRPL24 BICD1 ID3 LANCL2 COPB2 TOLLIP NADK2 HMGB2 FKBP9 NCAM2 WDR74 IER2 MIF PKM PPP3CB RAB14 HCFC1R1 MXRA7 BNIP3 PFDN4 TMEM97 FERMT2 RMND5B GBP1 DUSP1 EMILIN1 ACTL6B ECI1 PKIA RXRB INKA2 DPP6 GALNT13 GRB10 DPY19L1 TAF9B S100B CELSR2 LGALS3 FAT1 TMEM178A FILIP1L CDK13 LMNA GYPC CHST2 LPIN2 ATIC ATP6V1B2 PDCD5 PHF1 EIF4EBP1 SAT1 RPS24 HNRNPH1 C12orf75 DHPS NCOR1 RFC4 NDUFB2 FOS EMILIN2 PELI1 APEX1 DYNLT3 HRAS OSBPL8 MICOS10 ATL1 SMAD5 RPS4Y1 MRAS CCND1 CREB5 KLHDC2 GOLGB1 IGFBP3 STIM2 FERMT1 HES4 SOX6 S100A10 NNMT HEBP2 VMP1 COL16A1 SLC27A5 NFIX OSBPL6 CFL2 XAF1 COTL1 TCF3 TFAM PTGR1 TUBB4B BRI3 FDFT1 H1-0 NRXN1 DPP10 HOMER1 BEX3 CCND3 GDAP1L1 MT-CO1 APBB1 GNB2 JAM2 NMB YPEL3 ASNSD1 IFIT5 EIF2B2 REV3L SEPTIN9 ARF4 TMSB4X TRIO ARHGAP5 TP53 TFDP1 PAK3 INTS6 PDGFRA FABP7 ARL4D SH3D19 NETO2 MGAT4B EFEMP2 ARL2BP ZDHHC6 EEF2 PDIA4 PTPRZ1 CALD1 RAB34 IGF2BP3 KIF1B OMG FUS CRYAB POU2F1 LIFR MT2A HYAL2 GPX7 FMNL2 RBBP7 ENO1 ATP2B4 SYNM SPATA6 LSM2 PXDC1 SPCS1 TCF4 MRPS27 TM2D1 RPS18 CAPN2 CASK ROBO2 CLEC11A PPA2 PTGFRN TRAPPC3 MKNK2 PWP1 NAMPT TMED9 TGIF1 CTXN1 TOP2B SCN3A EVL DCTD CLPTM1L CSTF2T NUDT3 DNAJB9 PKIB MT-ND6 ASH2L MRC2 METTL9 ID1 VAMP2 MT1M MIS18BP1 HERPUD1 HNRNPF TATDN1 SCML1 CRIM1 NRDC QDPR NME1 CDC42EP4 POU3F2 PEX16 TUFM CEBPG PPP1CB CTNNA2 GOLGA4 TMEM123 NFIC A1BG TMEM100 TSPAN12 CD74 GADD45G SATB2 GALNT1 FOSB CDK5R1 FAIM2 RASSF4 P2RY1 RALBP1 UCHL1 ZMAT3 CNR1 HIP1R PGM2L1 LHX2 SRRM1 YIF1A GNA12 DPP7 AP2S1 BRD7 ARID5B CENPF PKIG PFN2 AKT1 PKN1 LMO3 ORAI2 LMAN1 CYFIP2 GPAA1 PLAT ARID3A ABHD17C RANBP1 CHLSN BTG1 PMP2 CARHSP1 PPP1R9A MDH2 WASF2 ZNF708 PSMB6 OS9 PIK3R3 EIF1AY KMT2E ACBD5 VBP1 MT-ATP8 DLX6 STXBP1 SYMPK STARD10 RBM14 CDKN2A SNTG1 GIPC1 MAF1 UROS ARID1A PSMA1 TBCB SEPTIN11 AGFG1 LMO1 STMN3 MEX3C ABCD3 NDRG1 EMG1 TLK1 PDGFA SERBP1 CARD19 POLR1D IMP3 LAMP5 NFE2L2 NOP53 PCBP1 IFI44L TCEA2 TLE1 XPO1 CYTL1 NUCB1 HNRNPC CAPRIN1 ST3GAL5 TRIM13 LRRTM4 OARD1 DNAJC8 CD151 DNAJC19 DPM3 HRH1 KCNQ2 TIMP1 CIB1 PLAAT3 PCMT1 KBTBD2 TMT1B PPIF CHGB PER1 GJA1 SPARCL1 SF3B2 CCDC14 EFNB2 IQGAP1 SACS GPATCH2 KMT2B ZNF428 LRP1 GLIS3 LTBP3 HDGF KDELR1 DARS1 AHI1 CDKN1B VOPP1 F3 AGAP1 CCDC91 MRPS12 KPNA2 ATF3 LAMB2 RPS8 SDHD METTL5 PRPF38B ADPRM CAMK2N2 ATP6V1G1 CBR1 HNRNPA2B1 THSD7A FAM171B PMEPA1 PA2G4 ELOVL2 ALCAM TRMT2A DPY19L3 NES MAP4 BOD1L1 TUBB LGR4 SPCS3 COMMD2 CD82 LRP3 MBD2 ZNF12 CAP1 PHYHIPL CRMP1 SF3B5 PSMA4 PLSCR1 ACSS3 ATP6V1G2 BBLN TXNL4A CREB3L4 ELOVL5 ELAVL3 COPS3 RGS2 ARMCX3 CCND2 DTX3 WSB1 UBE2L3 OAT ZIC2 IFT57 ANGPTL2 FCGRT CHDH EID2 BCAS1 JUN SLC44A1 HSPA1A KIAA2013 PDLIM1 GTF2F1 RAB11B HMG20B NT5C2 PHF5A MTMR2 RHOC HNRNPDL ALDH7A1 NONO KPNA4 UBA2 COX7C SMARCB1 NEDD9 ZCWPW1 HDAC2 BOLA1 SERPING1 EIF4G2 RNF114 BYSL IFI44 FOXD1 CDC20 CTSA FUZ OCIAD2 S100A6 KEAP1 GABRA3 KLHDC3 LPL PTPRE GDAP1 CRISPLD1 EDF1 VPS26A RASSF2 ADK KCNE4 SPRY1 TMEM169 TPM2 ERBIN CXXC4 RPL37 HP1BP3 ZFP36 TXNIP ZYX DCHS1 AURKAIP1 CNRIP1 SEC14L1 GABBR1 NFIL3 ZNF655 FAM221A PRDM2 NASP RSL24D1 TAGLN3 RRP36 MTRFR ID4 SRSF11 BCAP29 PPIC CHMP2A SFR1 TFAP2A CCNC MT-CO3 PIK3R1 SGCE SPARC NRN1 IFITM3 SLC2A4RG BEX1 SDHA PSME1 PDIA6 PEPD RPS23 CHI3L1 CORO1C FZD3 ZC2HC1A MTX2 BCR PCSK2 ATP1A1 GSTO1 RTN1 NBPF1 ZFP36L1 ISG15 HS2ST1 RAB32 PTP4A2 PRR14 BTBD6 LZIC GPR158 CD63 TMSB10 VPS51 ETV5 IRS2 NCBP2AS2 ACAA1 KGD4 PLPP3 HSF1 UBE2H GRN SPTBN1 HSPA5 CLSTN1 CDH4 ST13 DUSP4 TENT5A CLU APP ADAM12 RASSF8 DYNC1I1 RPL9 NFKBIA PPP1R12A ALDH18A1 MALSU1 RPL7A MORN2 SKP1 FARP1 ADGRB2 ACTR1B RHOA SETD5 RPL36AL NDUFV2 TXNDC17 MAP2 P2RX7 MRPS18B PPP2CA EVI2A CASP3 DENND2A GALNT2 TSTD1 MAGI1 TMEM14C MAP3K13 ADD3 FKBP8 MRPS33 CHMP7 LIMA1 EPCIP TMEM219 SNX10 ABHD17A NALF1 CDC42 TFPI TPD52 RPL31 AK4 RPAP2 KCNJ10 NDUFB1 TMEM14B COL4A2 MRPL20 ORAI1 GSK3A HINT1 MRPS26 ABCA1 APLP2 RUNX1 PRMT5 ABI2 VEGFA SDF2L1 RFX4 ARPC4 GOLIM4 MGST3 FAT3 PAICS DVL3 FGFR1 MAPRE1 FBXL15 TACC1 MRPL23 CYB5R3 PROX1 PGK1 SPEN GNB1 ZPR1 AHCYL1 YWHAB CHST8 EIF1 ARRB2 ANKRD11 RFNG USP1 IRX1 GADD45B CIRBP RNF7 NDFIP1 SDHC KLF9 MXI1 COPS2 LIAS CCDC102B MEST MT-ND4L RNF187 VEGFB KCTD5 PTAR1 AKAP1 HNRNPH3 GTF2H1 ODC1 ETFA H2AZ2 DKK3 NLGN4X CSMD3 HSP90AA1 ASPM TYMS TRIB2 ASPA CHADL MAGOH PTX3 PRPF6 TMEM132A LMO2 VIM SESN3 S100A13 HIGD1A RER1 RALYL ARF6 CTTNBP2 ANXA5 RUNDC3A IFT25 TP53I13 AIMP1 SNAP25 UTRN TUBA1C CHRNA1 SAMD4B GNG12 NANS MCTS1 EIF3D RPL15 NEK6 H4C3 GATAD1 CBX6 HTRA1 FXYD6 CA10 RIGI PNRC1 NCOR2 STMN4 ATP2B1 DCX ATP13A3 PES1 TPM4 SPATS2L PRKDC NKAIN4 HLA-C CSNK2B RBP1 UBQLN2 PFN1 SCAMP2 PDZD2 ATOH8 PON2 M6PR PEF1 LRATD2 MT-ND3 SRSF1 UQCRC2 TNC AMOTL2 RPS12 SH3GLB1 SETD2 CREBZF CXADR TRIP6 MED4 DHRS7 ZFP36L2 PCDH10 YES1 DPYSL2 ZCCHC7 CAST TTYH1 TRIM36 SNRNP70 GSTA4 MARCHF9 NDUFV1 TTYH3 DNM3 RBM3 ID2 CMTM6 BLVRB BNIP3L ARHGAP22 PPIB MCUB MACF1 ARL4A MNAT1 FRMD4A EIF3L TBL1XR1 BPHL RPH3A WASL NECAP1 SCG3 KIF5B ZNF521 KNOP1 MYL6B IRF3 MID1IP1 CNPY2 ECE1 ANKRD46 BMI1 PEBP1 MAGEF1 HSPB6 TBCA ROCK2 RAB1A PRDX5 TPT1 AKT2 MRPL50 RABGGTB GFAP METRN TBL3 PRR7 BHLHE41 MGLL PITPNB HSP90B1 IGFBP2 RDH10 TRIM2 LRRC8A KLHDC8A RPL26 DOCK7 MLEC MLC1 PLOD2 SFXN5 RTCB ITM2C KPNA6 TOMM20 PLOD3 SOCS3 SOD2 IFT22 HLA-DRB1 TCF12 SLC7A5 CPQ CEND1 GPX4 RAD23B EPAS1 CCNG2 GSN TMEM45A LYST DCLK1 TIMP2 NPM1 COL9A3 CD81 C1QBP SMC3 DCP2 TRAF4 MAT2B LEPROT GNAI2 SUCLG1 CRYL1 ATP1B2 APOD CADM1 RNF150 NTM SMS RPS29 WSCD1 HMGA1 PRKAR2A
